Paper: PMC10853395
Source: Rummagene, which extracts columns of genes from supplementary tables. Genes are given as human symbols even where the study used another organism, and not in the table's order.

Column: fmed-11-1314075.nxml-Table_1-RNA_modification
Genes (18): ALKBH3, YBX1, PUS7, YTHDF2, FTO, IGF2BP2, ADARB1, IGF2BP1, ALKBH5, METTL14, VIRMA, ADAR, METTL3, TRMT10C, DKC1, YTHDF1, NSUN2, IGF2BP3
